Paper: PMC12501749
Source: Rummagene, which extracts columns of genes from supplementary tables. Genes are given as human symbols even where the study used another organism, and not in the table's order.

Column: CGE-108-511.nxml-TABLE_1-Gene; CGE-108-511-s002.xlsx-Table_S4-Unnamed_4
Genes (11): CDH23, GJB2, MITF, MYO15A, MYO7A, PCDH15, POU3F4, REST, SLC26A4, TMPRSS3, WFS1

Column: CGE-108-511.nxml-TABLE_2-Gene; CGE-108-511-s002.xlsx-Table_S6-Unnamed_4
Genes (9): EDN3, EDNRB, EYA1, GPSM2, MITF, MYH9, PAX3, SLC12A1, SLC26A4

Column: CGE-108-511-s002.xlsx-Table_S5-Unnamed_7; CGE-108-511-s002.xlsx-Table_S5-Unnamed_12; CGE-108-511-s002.xlsx-Table_S5-Unnamed_22
Genes (21): BDP1, CDH23, EDN3, EDNRB, EYA1, GJB2, GPSM2, LOXHD1, MITF, MYH9, MYO15A, MYO6, MYO7A, PAX3, PCDH15, POU3F4, REST, SLC12A1, SLC26A4, TMPRSS3, WFS1

Column: CGE-108-511-s002.xlsx-Table_S5-Unnamed_17
Genes (15): EDNRB, GJB2, LOXHD1, MITF, MYH9, MYO15A, MYO7A, PAX3, PCDH15, POU3F4, REST, SLC12A1, SLC26A4, TMPRSS3, WFS1

Column: CGE-108-511-s002.xlsx-Table_S5-Unnamed_184
Genes (13): EDNRB, GJB2, LOXHD1, MITF, MYO15A, MYO7A, PAX3, POU3F4, REST, SLC12A1, SLC26A4, TMPRSS3, WFS1

Column: CGE-108-511-s002.xlsx-Table_S5-Unnamed_192
Genes (12): EDNRB, GJB2, LOXHD1, MYO15A, MYO7A, PAX3, POU3F4, REST, SLC25A15, SLC26A4, TMPRSS3, WFS1

Column: CGE-108-511-s002.xlsx-Table_S5-Unnamed_193
Genes (13): EDNRB, GFER, GJB2, LOXHD1, MITF, MYO15A, MYO7A, POU3F4, REST, SLC25A15, SLC26A4, TMPRSS3, WFS1

Column: CGE-108-511-s002.xlsx-Table_S5-Unnamed_222
Genes (7): EDN3, EYA1, MITF, MYH9, MYO6, PAX3, WFS1

Column: CGE-108-511-s002.xlsx-Table_S5-Unnamed_228
Genes (10): BDP1, EDN3, EYA1, GFER, MITF, MYH9, MYO6, PAX3, PCDH15, WFS1

Column: CGE-108-511-s002.xlsx-Table_S5-Unnamed_229
Genes (7): CDH23, EDN3, EYA1, GPSM2, PAX3, SLC26A4, WFS1

Column: CGE-108-511-s002.xlsx-Table_S5-Unnamed_230
Genes (11): BDP1, CDH23, EDN3, EYA1, GPSM2, MITF, MYH9, MYO6, PAX3, SLC26A4, WFS1
